Paper: PMC10806165
Gene lists read by software from the paper's tables and supplementary files (Rummagene). Names were converted to human gene symbols, whatever the organism studied; row order is not kept.

Column: Datasheet1.docx-4-Hub_gene
Genes (10): CD44, CD68, CXCL10, IL1B, IRF7, MYD88, STAT1, TLR2, TLR4, TNF
